Paper: PMC8758491
Source: Rummagene, which extracts columns of genes from supplementary tables. Genes are given as human symbols even where the study used another organism, and not in the table's order.

Column: 41380_2021_Article_1207.nxml--Gene
Caption: STAT2PIAS2IRF3IRF9IFNB1IFNA14IFNA17IFNGIFNGR2IFNGR1STAT1JAK1GAPDHTNFTGFB1IL1BPARK7SOD1UCP2
Genes (19): GAPDH, IFNA14, IFNA17, IFNB1, IFNG, IFNGR1, IFNGR2, IL1B, IRF3, IRF9, JAK1, PARK7, PIAS2, SOD1, STAT1, STAT2, TGFB1, TNF, UCP2

Column: 41380_2021_1207_MOESM6_ESM.xlsx-PDD_vs_PDND_signature-PDD_vs_PDND_class_predicting_signature
Caption: SNPs with two datasets by the IPDGC: 7,689,524 SNPs from 5333 PD cases and **1**  Data file 1
Genes (635): ABCA5, ABCG1, ABHD17B, ACBD6, ACSL6, ACTR2, ADNP2, AGA, AGO4, AGTPBP1, AHR, AIG1, AKT1, ALDH5A1, ALDH7A1, ALG6, ALS2, AMER2, AMPD3, ANKIB1, ANKRD17, ANKS1B, ANP32E, ANXA4, AP1M1, AP3M1, APAF1, AR, ARF6, ARG2, ARHGAP5, ARHGEF18, ARHGEF9, ARL10, ARR3, ATAD2B, ATP2B3, ATP5F1D, ATP5PD, ATXN1, AZGP1, BANP, BBS10, BBS2, BCL10, BICD2, BLOC1S2, BLVRB, BRWD1, C1QTNF4, CACNG3, CAMK2A, CAPN13, CASP6, CCDC184, CCDC59, CCDC62, CCDC71L, CCDC93, CCNB2, CCND2, CCR4, CD37, CD80, CDAN1, CDC37L1, CDC50A, CDCA4, CDH7, CDK19, CDKN2AIP, CDKN2C, CEBPZ, CENPV, CEP120, CEP290, CEP97, CERT1, CFC1, CFDP1, CFL1, CHAT, CHD1L, CHGA, CHML, CILP2, CIPC, CISD1, CLDN14, CLIP3, CMPK2, CNTN4, COA7, COL22A1, COL9A3, COLGALT1, COMMD3, COPB1, COPB2, COPE, COPG1, CORO1C, COX6B2, CPA3, CRLF3, CRLS1, CSNK1E, CST6, CST7, CSTF2, CTR9, CUTC, CYB5R1, CYLD, CYRIB, DARS1, DAZAP1, DCBLD2, DCP1A, DCTN6, DCX, DDX11, DDX3X, DDX50, DECR1, DES, DGCR2, DHODH, DHX36, DNAH11, DNAH12, DNASE1L1, DNER, DOCK8, DOK7, DONSON, DOT1L, DPY19L3, DRAP1, DUSP18, DUSP23, DUSP6, DYNC1I2, E2F4, EARS2, EDC3, EED, EEF1E1, EHBP1L1, EIF2AK4, EIF3H, EIF4ENIF1, ELAVL1, ELFN2, ELP2, ENAH, ENY2, EPRS1, EPS15L1, ERCC1, ERH, ERMARD, ESYT3, ETFA, EXO5, EXOC5, F13A1, FAM110A, FAM117B, FAM76B, FARSB, FBLL1, FBXW2, FCMR, FER, FOXN1, FRMD8, FRYL, FST, FZD3, FZD4, GABRB1, GABRG3, GADD45GIP1, GAK, GALNT7, GAREM1, GAS7, GDE1, GEMIN6, GFUS, GGA1, GGA2, GJC1, GJD2, GLYAT, GNB2, GNE, GNPNAT1, GNPTG, GPA33, GPR176, GPSM3, GRB7, GRID1, GRIK2, GRK2, GTF2F1, GTSF1L, H2AC25, HAAO, HABP4, HAUS5, HCLS1, HEG1, HINT3, HIVEP1, HLTF, HMGCL, HNRNPU, HOXB4, HP1BP3, HRH3, HSD17B4, HSPA14, HSPA5, HSPB3, HTRA2, IDNK, IDS, IFNGR2, IGF1R, IGF2BP3, IL10RB, IL1A, INO80C, INPP5D, INTS13, INTS2, INTS4, INTS7, IP6K1, IPO11, IQCF3, IRAG2, IRS4, ITGA8, ITGB1BP1, ITIH2, JAKMIP1, JPH1, KANSL3, KAT7, KCND2, KCNE4, KCNJ4, KCP, KCTD17, KDELR3, KDF1, KIF16B, KIF1A, KIZ, KLHL28, KLK5, KMT2A, KMT5B, KRCC1, KRT222, KRT71, KRT75, LBP, LDLRAP1, LEF1, LEMD2, LEPR, LEPROT, LIAS, LIN52, LPIN1, LPO, LRRC10B, LSM4, LSM7, LUC7L2, LZIC, M6PR, MACROH2A1, MAN2B2, MANBAL, MANSC1, MAP3K9, MAX, MBD4, MCM4, MCMBP, MEF2D, MEGF9, METAP2, METTL14, METTL23, METTL3, MEX3A, MFSD1, MFSD12, MFSD8, MICAL2, MIEF1, MIS18A, MLEC, MLH3, MMP19, MNAT1, MORC3, MOSPD1, MPDZ, MPLKIP, MPV17L, MRAS, MRPL1, MRPL16, MRPL27, MRPL57, MRPS15, MRPS9, MRS2, MSANTD3, MTERF2, MTFR1L, MTSS1, MTUS1, MVK, MYOCD, NAA35, NASP, NATD1, NAXD, NCAPH2, NDNF, NDUFA7, NDUFV2, NEK9, NFIA, NIP7, NKRF, NMU, NNT, NOC2L, NR5A1, NRIP2, NRIP3, NT5C2, NT5DC3, NUDT7, NUFIP1, NUMBL, NUP205, NUP43, OPHN1, ORAI2, OSBPL6, OSGEP, OVGP1, OXSR1, P2RX7, PANX2, PARD6B, PAX8, PAXIP1, PBDC1, PCDH18, PCDHB14, PCF11, PCGF6, PDE2A, PDE4B, PDE7B, PDP2, PDSS2, PELI2, PFDN2, PGF, PHAX, PHF20, PHF21A, PHLDA1, PIEZO1, PIP4K2C, PIP5K1A, PITPNM3, PJA2, PKD1L2, PKP1, PLA2G12A, PLCXD1, PLEKHA3, PLEKHA8, PLS3, PMS1, PNN, PNPLA3, PNPLA5, PNPO, POLA1, POLR1A, PPCS, PPIB, PPIG, PPIL6, PPP1R13L, PPP1R36, PPP4R1, PRAF2, PRF1, PRKCI, PRKD3, PRKDC, PRKG1, PRMT2, PROSER1, PRR12, PRUNE2, PSD4, PSENEN, PSMA4, PSMD6, PSPH, PTPMT1, PTPRE, PTPRU, PWP1, PXMP4, R3HDM2, RAB12, RAB14, RAB18, RABGGTA, RALGAPB, RAP2A, RARB, RARS1, RBFOX2, RBM15, RDH5, RFC2, RGS2, RHO, RNF10, RNF13, RNF149, RNF166, RNF167, RNF20, RNF25, RNF4, ROBO2, ROPN1, RPL27, RPRD1A, RPS27, RRS1, RTF1, RTN1, RUFY1, RUSC1, RXYLT1, SAR1B, SAXO1, SCAMP1, SCFD1, SCML2, SDAD1, SDCCAG8, SDR39U1, SEC11C, SECISBP2, SERTAD4, SESN3, SESTD1, SETD2, SETD5, SETD6, SFRP2, SFT2D2, SFXN1, SGPP2, SH3RF2, SHB, SIRT5, SKIDA1, SLC12A5, SLC16A10, SLC16A5, SLC16A6, SLC22A4, SLC23A2, SLC25A36, SLC25A44, SLC28A3, SLC29A3, SLC35A3, SLC35A5, SLC39A5, SLC45A4, SLC46A1, SLC51A, SLC6A18, SLC7A13, SMAD5, SMARCA2, SMCHD1, SNCAIP, SNX24, SNX5, SOBP, SOCS2, SPEN, SPTLC2, SQLE, SRP19, SRSF11, SRSF4, SS18L1, SSBP1, SSR1, ST3GAL3, ST6GAL1, STAG1, STOX2, STX17, SUCLG1, SYNRG, TALDO1, TAOK3, TARS3, TBC1D22A, TBC1D31, TBC1D5, TBCD, TBX6, TCF12, TCF7L2, TFAP2A, TFDP2, TGFBR2, THOC5, THOC6, THUMPD1, TIMP2, TIPE1, TIRAP, TLE3, TLE5, TLR5, TMED1, TMED8, TMEM130, TMEM140, TMEM18, TMEM260, TMEM87A, TMF1, TOB1, TPP2, TPPP3, TPSG1, TPX2, TRABD2B, TRANK1, TRAPPC12, TRAPPC3, TRIB2, TRMT11, TRMT2B, TRMT5, TRMT6, TRPC4, TSC1, TSHZ1, TSPAN14, TSPOAP1, TTC28, TTC39A, TTL, TTPAL, TUBB3, TUBB4B, UACA, UBA1, UBAC2, UBAP2, UBASH3B, UBE2C, UBN2, UBXN2A, UBXN4, UGGT2, ULK2, UQCRB, USP16, USP28, USP8, UXT, VASH2, VBP1, VEZT, VPS45, VPS54, VPS8, WAC, WAS, WASHC3, WBP4, WDR37, WDR4, WNT6, WRNIP1, WWP1, XPA, YAF2, YIPF4, YTHDF2, YWHAE, ZBED5, ZBTB24, ZBTB4, ZBTB40, ZC3H7B, ZFAND2B, ZFP62, ZFP92, ZFX, ZHX1, ZKSCAN1, ZSCAN18

Column: 41380_2021_1207_MOESM7_ESM.xlsx-Type_I_IFN_signature-Type_I_IFN_gene_signature
Caption: contain several type I interferons—IFNAs and IFNB1 (and IFNAR)—and downstream molecules, such as JAKs, STAT**2**  Data file 2
Genes (92): AKT1, AKT2, AKT3, IFNA1, IFNA10, IFNA13, IFNA14, IFNA16, IFNA17, IFNA2, IFNA21, IFNA4, IFNA5, IFNA6, IFNA7, IFNA8, IFNAR1, IFNAR2, IFNB1, IFNK, IFNW1, IRAK1, IRAK4, IRF3, IRF5, IRF7, IRF9, JAK1, JAK2, JAK3, MAP2K1, MAP2K2, MAP2K3, MAP2K4, MAP2K6, MAP2K7, MAP3K7, MAP3K8, MAPK1, MAPK10, MAPK12, MAPK3, MAPK8, MAPK9, MAVS, MYD88, PIAS1, PIAS2, PIAS3, PIAS4, PIK3CA, PIK3CB, PIK3CD, PIK3CG, PIK3R1, PIK3R2, PIK3R3, PIK3R5, PIM1, PTEN, PTPN11, PTPN6, SOCS1, SOCS2, SOCS3, SOCS4, SOCS5, SPRY1, SPRY2, SPRY3, SPRY4, STAT1, STAT2, STAT3, STAT4, STAT5A, STAT5B, STING1, TAB1, TAB2, TLR1, TLR2, TLR3, TLR4, TLR5, TLR7, TLR8, TLR9, TRAF6, TRAM1, TRAM2, TYK2
